Paper: PMC6974605
Gene lists read by software from the paper's tables and supplementary files (Rummagene). Names were converted to human gene symbols, whatever the organism studied; row order is not kept.

Column: 41431_2019_Article_510.nxml--Gene; 41431_2019_510_MOESM1_ESM.docx-2-Genes
Caption: affecting protein function in 12 genes were verified with the positive diagnostic rate 56.67% (17/**3**)  Genotypes of deafness pedigreesEYA4GSDMETMC1ACTG1KCNQ4POU4F3MYO7ATMPRSS3TECTACDH23SLC26A4POU3F4
Genes (22): ADGRV1, CDH23, CLDN14, GJB2, KCNQ1, KCNQ4, MITF, MYO15A, MYO1F, MYO6, MYO7A, OTOA, OTOF, PAX3, PDZD7, POU3F4, SLC26A4, TECTA, TMC1, TMPRSS3, TRIOBP, USH2A

Column: 41431_2019_Article_510.nxml--Genes
Genes (12): ACTG1, CDH23, EYA4, GSDME, KCNQ4, MYO7A, POU3F4, POU4F3, SLC26A4, TECTA, TMC1, TMPRSS3

Column: 41431_2019_510_MOESM1_ESM.docx-0-Gene
Caption: (Otogenetics Corporation, Atlanta, GA) includes 119 nuclear deafness genes and 10 mitochondria genes (Table **S1**)  Tables S1–S4
Genes (114): ACTB, ACTG1, ADGRV1, ATP6V1B1, ATP6V1B2, BCS1L, BSND, CATSPER2, CCDC50, CDH23, CEACAM16, CEMIP, CLDN14, CLRN1, COCH, COL11A2, COL9A2, COL9A3, CRYM, DIAPH1, DSPP, ECE1, EDNRA, EDNRB, ERCC2, ERCC3, ESPN, ESRRB, EYA4, FAS, FGF3, FGFR3, FOXI1, GATA3, GIPC3, GJA1, GJB1, GJB2, GJB3, GJB4, GJB6, GPSM2, GRHL2, GRXCR1, GSDME, GSTP1, HAL, HGF, ILDR1, JAG1, KCNE1, KCNJ10, KCNQ1, KCNQ4, LHFPL5, LHX3, LOXHD1, LRTOMT, MARVELD2, MITF, MSRB3, MTAP, MYH14, MYH9, MYO15A, MYO1A, MYO1C, MYO1F, MYO3A, MYO6, MYO7A, NDP, NR2F1, OTOA, OTOF, OTOR, P2RX2, PAX3, PCDH15, PDZD7, PMP22, POU3F4, POU4F3, PRPS1, RDX, SERPINB6, SIX1, SIX5, SLC17A8, SLC26A4, SLC26A5, SLC4A11, SMPX, SNAI2, SOX2, SPINK5, STRC, TBL1X, TCF21, TECTA, TFCP2, TIMM8A, TJP2, TMC1, TMIE, TMPRSS3, TMPRSS5, TPRN, TRIOBP, USH1C, USH1G, USH2A, WFS1, WHRN

Column: 41431_2019_510_MOESM1_ESM.docx-1-HGNC
Caption: (Otogenetics Corporation, Atlanta, GA) includes 119 nuclear deafness genes and 10 mitochondria genes (Table **S1**)  Tables S1–S4
Genes (37): ACTG1, ADGRV1, CDH23, CLDN14, DSPP, EDNRB, ERCC2, ERCC3, FGF3, FGFR3, GIPC3, GJB2, GJB3, ILDR1, KCNQ1, KCNQ4, LRTOMT, MARVELD2, MITF, MYO15A, MYO1A, MYO3A, MYO7A, OTOF, PCDH15, POU3F4, SLC26A4, STRC, TECTA, TMC1, TMPRSS3, TPRN, TRIOBP, USH1C, USH1G, USH2A, WHRN

Column: 41431_2019_510_MOESM1_ESM.docx-3-Gene
Caption: (Otogenetics Corporation, Atlanta, GA) includes 119 nuclear deafness genes and 10 mitochondria genes (Table **S1**)  Tables S1–S4
Genes (11): CATSPER2, CDH23, EDNRB, GJB2, KCNQ1, MYO7A, OTOA, POU3F4, SLC26A4, TMC1, USH2A

Column: 41431_2019_510_MOESM2_ESM.xlsx-Sheet2-Gene
Caption: Table S5
Genes (20): CDH23, CLDN14, GJB2, KCNQ1, KCNQ4, MYO15A, MYO1F, MYO6, MYO7A, OTOA, OTOF, PDZD7, POU3F4, SLC26A4, TECTA, TMC1, TMPRSS3, TPRN, TRIOBP, USH2A
